Source: Rummagene, which extracts columns of genes from supplementary tables. Genes are given as human symbols even where the study used another organism, and not in the table's order.

Genes (16): FANCD2, GNG12, GNG2, MAP4K4, MAPK8, MRE11, PIK3C2A, PLCB4, PLCE1, PPP1R12A, PRKD3, SMC1A, SMC2, SMC3, TIPARP, TNKS2
Column: ijmsv19p1835.nxml--GENE
Caption: total of 38,079 effective spectra out of 49,395 mass spectra were collected. There were **2**  The fold-change values from both microarray and qPCR validationMAPK8SMC3SMC2FANCD2MRE11SMC1APLCB4PLCE1PPP1R12APIK3C2APRKD3GNG12GNG2TIPARPTNKS2MAP4K4

Paper: PMC9682512
